Paper: PMC7944329
Source: Rummagene, which extracts columns of genes from supplementary tables. Genes are given as human symbols even where the study used another organism, and not in the table's order.

Column: atm-09-04-328.nxml--Symbol
Caption: correlation between the expression of B7-H6 and T-LBL-related biomolecules in Jurkat-sh-Luc and Jurkat-sh-B7H6 cells (**Table 3**)  Dataset for oncogenic signatureRAG1SIPA1L2CD1EADAMTS17FYBZEB2TAL2HES1NOTCH1MYCEML1MLLT1JAK1IL7RABL1MLLT10ETV6DNMT3AKMT2AKRASJAK3LMO2TRIB2PIK3CGLYL1JAK2PTPN11CCND2PICALMTLX1MYBPIK3CDNKX3-1NRASTLX2
Genes (35): DNMT3A IL7R NKX3-1 MLLT1 MLLT10 MYB LYL1 KMT2A JAK3 TLX1 ABL1 FYB1 PICALM PIK3CG RAG1 ZEB2 ADAMTS17 SIPA1L2 EML1 JAK1 KRAS NRAS PTPN11 TLX2 CD1E MYC TAL2 JAK2 ETV6 TRIB2 NOTCH1 HES1 CCND2 LMO2 PIK3CD
